Paper: PMC8847585
Source: Rummagene, which extracts columns of genes from supplementary tables. Genes are given as human symbols even where the study used another organism, and not in the table's order.

Column: 41419_2022_4601_MOESM3_ESM.xlsx-Sheet1-Supplementary_table_2_The_sequence_information_of_qPCR_primers_for_expression_level_detection
Caption: samples were prepared using Trizol reagent (Sigma) following the protocol provided with the reagent. **2**  Supplementary table 2
Genes (20): BMP6, CCL2, CCL25, COL4A5, COL4A6, DSG2, FAS, FRAS1, GATA4, GBP1, HLA-B, IGFBP3, IGFBP5, IL1B, IL6, ITGA2, MET, MMP10, MMP2, ROBO1
